Source: Rummagene, which extracts columns of genes from supplementary tables. Genes are given as human symbols even where the study used another organism, and not in the table's order.

Genes (21): IL6 IL5 IL7 IL17A CCL7 IL4 IL2 MIF IL9 CCL27 KITLG TNFSF10 CCL5 HGF CCL2 VEGFA CXCL10 IL10 IL13 IL18 CXCL9
Column: DataSheet_1.docx-1-Abbreviation
Caption: GWASs on cytokines and 20 site-specific cancer from the UK BioBank are summarized in **Table S1**  Click here for additional data file

Genes (15): VEGFA CXCL9 CCL2 IL7 CXCL10 MIF IL18 TNFSF10 CCL27 KITLG IL17A IL13 CCL5 HGF IL10
Column: DataSheet_1.docx-2-Cytokines
Caption: GWASs on cytokines and 20 site-specific cancer from the UK BioBank are summarized in **Table S1**  Click here for additional data file

Paper: PMC9294168
